Paper: PMC4267236
Gene lists read by software from the paper's tables and supplementary files (Rummagene). Names were converted to human gene symbols, whatever the organism studied; row order is not kept.

Column: supp_jem.20132681_JEM_20132681_TableS2.xlsx-All_URs-Upstream_Regulator
Caption: Supplemental Material
Genes (1098): A2M, ABCG1, ACAN, ACKR1, ACOX1, ACVRL1, ADAM10, ADAMTS12, ADCY5, ADCYAP1, ADIPOQ, ADORA2A, ADRA1A, ADRA1B, ADRA1D, ADRB3, AFP, AGA, AGER, AGO1, AGO2, AGO3, AGO4, AGT, AGTR1, AHR, AIM2, AIMP1, AKIRIN2, AKR1B1, AKT1, AKT2, AKT3, ALOX15, AMER1, ANGPT2, ANXA1, AP2M1, APAF1, APBB1, APLN, APOA1, APOA4, APOE, APP, AR, ARAF, ARF1, ARF6, ARHGAP21, ARHGEF1, ARHGEF28, ARNT, ARNT2, ARRB1, ARRB2, ASCL2, ATAD2, ATE1, ATF1, ATF2, ATF3, ATF4, ATG16L1, ATG7, ATM, ATN1, ATXN1, AVPR1A, AXIN1, AXL, AZGP1, B2M, B3GNT2, BAG1, BAK1, BATF, BAX, BCAR3, BCL10, BCL11A, BCL11B, BCL2, BCL2L11, BCL3, BCL6, BDKRB2, BDNF, BIRC5, BMPER, BMX, BNIP3L, BRAF, BRCA1, BRD2, BSCL2, BSG, C1QA, C3, C5, C5AR1, C7, C9, CACNA1A, CACNA1C, CACNA1S, CADM1, CALCA, CAMK4, CAMP, CARD11, CARM1, CASP4, CASP8, CASP9, CAV1, CBFB, CBL, CBLB, CCL11, CCL13, CCL19, CCL2, CCL4, CCL5, CCL7, CCN2, CCN5, CCN6, CCND1, CCNE1, CCNT1, CCR1, CCR2, CCR5, CD14, CD160, CD1D, CD2, CD200, CD209, CD244, CD247, CD274, CD276, CD28, CD38, CD3E, CD4, CD40, CD40LG, CD44, CD46, CD5, CD69, CD70, CD80, CD83, CD86, CDC37, CDC42, CDH1, CDH5, CDK1, CDK4, CDK7, CDK9, CDKN1A, CDKN1B, CDKN1C, CDKN2A, CEBPA, CEBPB, CEBPD, CEBPE, CEBPG, CELA1, CFL1, CFLAR, CFTR, CHD4, CHEK1, CHEK2, CHFR, CHI3L1, CHRM1, CHRNA1, CHUK, CIITA, CIP2A, CISH, CLDN2, CLDN7, CLEC11A, CLEC6A, CLOCK, CMIP, CNR2, CNTF, COL18A1, COL1A1, CORT, CREB1, CREB3L4, CREBBP, CREM, CRH, CRP, CSE1L, CSF1, CSF1R, CSF2, CSF2RA, CSF2RB, CSF3, CSF3R, CSK, CSNK2A1, CTDNEP1, CTLA4, CTNNB1, CTSS, CTSZ, CXCL10, CXCL13, CXCL2, CXCL3, CXCL6, CXCL9, CXCR4, CYBB, CYLD, CYP27B1, CYP2C9, CYP2J2, DAB2, DACH1, DAXX, DCN, DDIT3, DDX17, DDX3X, DDX5, DEF6, DICER1, DLX4, DNAH8, DNASE2, DNMT1, DOCK8, DOK1, DPP4, DRAP1, DRD1, DUSP1, DUSP10, DUSP16, DYNLL1, DYSF, E2F1, E2F2, E2F3, E2F4, E2F5, E2F6, E2F7, E2F8, EBI3, EDN1, EDNRA, EFEMP1, EGF, EGFL7, EGFR, EGR1, EGR2, EGR3, EGR4, EHF, EHMT2, EIF2AK2, EIF2AK3, EIF2AK4, EIF4EBP1, ELANE, ELAVL1, ELF1, ELF4, ELK1, ELK4, EMD, EN1, ENG, EOMES, EP300, EP400, EPAS1, EPHB1, EPHX2, EPO, EPOR, EPX, ERBB2, ERBB3, ERBB4, ERG, ERN2, ESR1, ESR2, ESRRA, ESRRB, ETS1, ETS2, EZH2, EZR, F10, F2, F2R, F2RL1, F2RL3, F3, F7, FABP5, FADD, FAM3B, FAS, FASLG, FBXO32, FCER1G, FCER2, FCGR2A, FCGR2B, FGF1, FGF10, FGF19, FGF2, FGFR1, FLI1, FLT3, FLT3LG, FN1, FOLR1, FOS, FOSL1, FOXL2, FOXM1, FOXO1, FOXO3, FOXO4, FOXP3, FTH1, FYN, FZD9, GAB1, GAB2, GABRG2, GADD45A, GAPDH, GAST, GATA1, GATA2, GATA3, GCLC, GCLM, GDF2, GFI1, GFRA1, GFRA2, GHR, GHRHR, GIMAP1-GIMAP5, GJA1, GLI1, GLI2, GLIPR2, GNA12, GNA15, GNAI2, GNB1, GNB2, GNRH1, GPC1, GPD1, GPER1, GPR132, GPR4, GPX1, GRIP1, GRP, GTF2B, GTF3A, H1-2, HAS2, HAVCR1, HAVCR2, HBB, HBEGF, HDAC1, HDAC3, HDAC6, HGF, HIF1A, HINFP, HIPK2, HLA-B, HLA-G, HLX, HMGA1, HMGA2, HMGB1, HMGCR, HNF4A, HNRNPA1, HNRNPAB, HNRNPD, HOXA10, HOXA7, HOXA9, HOXD10, HR, HRAS, HRG, HSD11B1, HSF1, HSP90AA1, HSPD1, HTT, ICAM1, ICOS, ICOSLG, ID1, ID2, ID3, IDH1, IDH2, IFIH1, IFNA16, IFNAR1, IFNAR2, IFNB1, IFNE, IFNG, IFNGR1, IFNL3, IFNLR1, IFT57, IGF1, IGF1R, IGF2, IGFBP3, IGFBP7, IKBKB, IKBKE, IKBKG, IKZF1, IL10, IL10RA, IL10RB, IL11, IL12A, IL12B, IL12RB1, IL13, IL15, IL15RA, IL16, IL17A, IL17RA, IL18, IL19, IL1A, IL1B, IL1R1, IL1RN, IL2, IL20RA, IL20RB, IL21, IL21R, IL22, IL22RA2, IL23A, IL24, IL25, IL27, IL27RA, IL2RA, IL2RB, IL2RG, IL33, IL33R, IL36B, IL4, IL5, IL6, IL6R, IL6ST, IL7, IL7R, IL9R, ILK, INHA, INPP5D, INS, INSIG1, INSR, IRAK1, IRAK4, IRF1, IRF2, IRF3, IRF4, IRF5, IRF6, IRF7, IRF8, IRF9, IRGM, ITCH, ITGA4, ITGA5, ITGA9, ITGAL, ITGAM, ITGB1, ITGB2, ITK, JAG2, JAK1, JAK2, JAK3, JUN, JUNB, JUND, KAT2B, KAT5, KCNIP3, KDM5A, KDM5B, KDM6B, KHDRBS1, KISS1R, KIT, KITLG, KLB, KLF1, KLF13, KLF2, KLF5, KLHL2, KRAS, KRT17, LAMP1, LAT, LBP, LCK, LCP2, LDLR, LEF1, LEP, LEPR, LGALS1, LGALS9, LIF, LIN28A, LIPE, LITAF, LMNA, LOX, LOXL2, LRP6, LTA, LTB, LTB4R2, LTBR, LTC4S, LY86, LYN, MAD2L2, MAF, MAP2K1, MAP2K3, MAP2K4, MAP2K5, MAP3K1, MAP3K11, MAP3K12, MAP3K14, MAP3K2, MAP3K3, MAP3K4, MAP3K7, MAP3K8, MAP4K1, MAPK1, MAPK10, MAPK11, MAPK12, MAPK13, MAPK14, MAPK3, MAPK8, MAPK8IP1, MAPK9, MAPKAPK2, MAPKAPK5, MAPT, MARK2, MATK, MAVS, MAX, MBD2, MCAM, MDM2, MECP2, MED13, MEFV, MEOX2, MEP1B, MERTK, MET, MIF, MITF, MKNK1, MLANA, MLX, MLXIP, MLXIPL, MMP3, MMP7, MMP9, MNT, MOG, MRAS, MRC1, MRTFA, MRTFB, MSR1, MST1, MST1R, MT1E, MTA2, MTOR, MTPN, MVP, MXD3, MXD4, MXI1, MYB, MYBL2, MYC, MYCN, MYD88, MYOD1, NAB2, NANOG, NCAM1, NCF4, NCOA1, NCOR1, NCOR2, NCR1, NDFIP1, NDUFA13, NEDD9, NEK7, NEU3, NEUROG3, NFATC2, NFATC3, NFE2L2, NFKB1, NFKB2, NFKBIA, NFKBIB, NFKBID, NFYA, NFYB, NGF, NGFR, NHERF1, NKX2-1, NKX2-3, NKX3-1, NLRC5, NLRP12, NLRP3, NMB, NMU, NOD1, NOD2, NOP58, NOS2, NOTCH1, NPC1, NPPA, NQO1, NQO2, NR1H2, NR1I2, NR1I3, NR2E1, NR3C1, NR3C2, NR4A1, NR5A2, NRAS, NRG2, NRP2, NRTN, NTF4, NTRK1, NTRK2, NTS, NUPR1, NXF1, OGA, OLR1, OPRD1, ORMDL3, OSM, PA2G4, PAF1, PARK7, PARP1, PARP9, PAX3, PAX7, PAX8, PCM1, PDCD1, PDE3A, PDE4B, PDE5A, PDLIM2, PDPK1, PDX1, PECAM1, PER1, PER2, PFN1, PGF, PGR, PHB1, PHLDA1, PIGR, PIK3CA, PIK3CD, PIK3CG, PIK3R1, PIK3R2, PIM1, PIM2, PIM3, PIWIL2, PLA2G10, PLAG1, PLAT, PLAU, PLAUR, PLCG1, PLD2, PLP1, PMEPA1, PML, PODXL, POLR2A, POMC, POR, POU2AF1, POU2F1, POU2F2, PPARA, PPARD, PPARG, PPM1B, PPP1R1B, PPP2CA, PPP3CA, PPP5C, PPRC1, PRDM1, PRG2, PRKACA, PRKAG3, PRKCA, PRKCB, PRKCD, PRKCE, PRKCQ, PRKCZ, PRKG1, PRL, PRNP, PROC, PROK2, PSEN1, PSEN2, PSMB10, PSMB9, PSMD14, PTEN, PTGER1, PTGER2, PTGER4, PTGES, PTGS2, PTH, PTK2, PTK2B, PTPN11, PTPN6, PTPRC, PTPRE, PTPRJ, PTPRR, PTTG1, PTX3, PYCARD, RAB7A, RAC1, RAC2, RAD21, RAF1, RAG1, RALGDS, RANBP9, RARA, RARG, RASGRF1, RB1, RBCK1, RBL1, RBL2, RBPJ, RBX1, RC3H1, REL, RELA, RELB, RET, RETN, RFX5, RFXAP, RGS10, RHO, RHOA, RHOB, RICTOR, RIDA, RIGI, RING1, RNASE2, RNASEL, RND3, RNF128, RNF187, ROCK1, RORA, RORC, RPS6KA4, RPS6KA5, RPSA, RPTOR, RTKN, RUNX1, RUNX3, RUVBL1, RXRA, S100A4, S100A6, S100A8, S100A9, S100B, S1PR1, S1PR3, SAA1, SAMSN1, SASH1, SASH3, SATB1, SBDS, SCAP, SCARB1, SCD, SCGB1A1, SDC2, SEL1L, SELP, SELPLG, SEMA4D, SERPINE1, SERPINF1, SFRP4, SFTPA1, SFTPD, SHC1, SIN3A, SIRPA, SIRT1, SKP2, SLA, SLAMF1, SLC12A6, SLC13A1, SLC25A13, SLC9A3, SLPI, SMAD2, SMAD3, SMAD4, SMAD7, SMARCA4, SMARCB1, SMC3, SMOC2, SNAI2, SOAT1, SOCS1, SOCS2, SOCS3, SOCS6, SOD1, SOX11, SOX2, SOX4, SP1, SP2, SP3, SP4, SPARC, SPDEF, SPHK1, SPHK2, SPI1, SPIB, SPIC, SPP1, SQSTM1, SRC, SREBF1, SRF, SSRP1, SST, SSTR2, ST8SIA1, STAT1, STAT2, STAT3, STAT4, STAT5A, STAT5B, STAT6, STING1, STK11, STK17B, STMN1, SUPT16H, SUV39H1, SYK, SYVN1, TAB1, TAC1, TACR1, TAF4, TAF4B, TAF5, TBK1, TBP, TBX2, TBX21, TCF3, TCF7, TCIRG1, TEC, TEK, TERT, TET2, TEX11, TFAP2C, TFDP1, TFEC, TG, TGFA, TGFB1, TGFB3, TGFBR2, TGM2, THPO, TIAL1, TIAM1, TICAM1, TICAM2, TIGIT, TIRAP, TLR2, TLR3, TLR4, TLR5, TLR7, TLR9, TNC, TNF, TNFAIP3, TNFRSF10A, TNFRSF18, TNFRSF1A, TNFRSF1B, TNFRSF21, TNFRSF4, TNFRSF8, TNFRSF9, TNFSF10, TNFSF11, TNFSF12, TNFSF13B, TNFSF15, TNFSF18, TNFSF4, TNNI3, TOB1, TP53, TP63, TP73, TRA, TRADD, TRAF1, TRAF2, TRAF3, TRAF3IP2, TRAF5, TRAF6, TRB, TREM1, TRG, TRH, TRIB2, TRIM24, TRIM28, TRPV1, TRPV4, TSC2, TSC22D3, TSLP, TSPO, TUBB1, TWIST1, TXK, TXN, TXNIP, TXNRD1, TYK2, TYMS, TYR, TYROBP, UBA7, UBASH3A, UBE2I, UBE2V1, UCN, UCN2, ULBP1, USP18, UTS2, VAV1, VCAM1, VCAN, VEGFA, VHL, VIP, VIPR1, VIPR2, VTCN1, WAS, WNT3A, WNT5A, WT1, WWOX, XCL1, XDH, XRCC5, YBX1, YBX3, YWHAB, YY1, YY2, ZAP70, ZBTB16, ZBTB17, ZBTB20, ZBTB32, ZFPM1, ZIC1, ZMIZ1, ZMPSTE24, ZNF467, ZNF512B, ZP3
